Paper: PMC12758034
Source: Rummagene, which extracts columns of genes from supplementary tables. Genes are given as human symbols even where the study used another organism, and not in the table's order.

Column: jocmr-17-12-726.nxml-Table_2-Marker
Genes (5): CD163, CD68, CDK4, CDKN2A, FOXP3
